Source: Rummagene, which extracts columns of genes from supplementary tables. Genes are given as human symbols even where the study used another organism, and not in the table's order.

Genes (1279): LRRK2 TNFSF13B MR1 FGD3 RASAL1 CORO2B MAP3K8 CCL7 TRIM67 SLC37A2 GTF2H1 TGFA DLEU7 GMFG PCSK9 SLC44A5 LRFN5 PPM1L RFX8 UNC93B1 ALG10 IL1B GPAT3 SIGLEC14 GPRIN3 IMPA2 NPC2 C5AR1 MFSD1 SLC43A2 STON2 ABCA7 FGD6 SYK CYP26B1 CDA EVI2A FRMD3 CBS TNIK AMPD3 S100A8 RADIL WNT7B LGALS9 GM2A ACER3 SLC6A12 EMILIN2 IRF5 SELPLG PABPC1L TMEM240 GALNT6 LEFTY2 PTGES CRYBB2 TBX19 ICAM1 SOX13 COL17A1 TLR7 PRCD NTN1 HK2 FNIP2 IFNLR1 CILP2 ABCD1 CREG1 LMX1B CMPK2 AKNA ST6GALNAC3 RNASET2 CLN3 SV2A GK KIAA0319 GRK3 SDCBP C3 LYZ FGF12 AKR1B15 HHIP SEPTIN3 ZNF185 ATP6V0D2 KCNK13 PLEKHD1 CNTNAP3 GPR68 MPO MARCO GPR137B AQP9 TRIM36 CIROZ PRSS36 AMIGO2 P2RY6 COL8A1 TMEM123 RGMA CDK3 GPR65 EEF1D PIK3R6 PLEKHA4 EPB41 PCDH7 ABCC3 NDRG2 C6orf141 ADAMDEC1 TGFBR3 CD37 FBLN1 LRRC25 SLC6A6 CDH17 ZC3H12D PDE3B CYBB JAKMIP2 TNFSF11 REL SLC25A32 FRAT1 BEND4 PTHLH TMEM92 SECTM1 C9orf72 APOE NPTX1 CD300A FABP3 IL33 SLC22A23 CTSB HOXD9 COL10A1 CTSV CDK7 KCTD16 SDK2 ACSM3 RASAL3 TLCD3B ITGA11 SPMAP2L CYB5R4 HVCN1 ZNF267 CCDC78 EDN1 PLA2G2A TMEM71 RARB THEMIS2 GPNMB ZNF541 FCGR3B CCDC62 TLR4 GRIN3A PHYHD1 ASPN SLPI TMED5 OPN3 RARRES2 NR4A2 SMIM32 CLMN C10orf143 ZNF625 DBX2 LRRC63 CD163 TNFAIP2 GIMAP6 NR1H3 SLC8B1 ANKRD63 ASAH1 CMYA5 SLC14A1 SHTN1 ATP2A1 GLUL TSPAN13 TCN2 WFDC3 SV2C SLC22A17 METTL27 OSGIN2 SULT1E1 IL15 ST8SIA1 CCDC200 GATA3 SSUH2 PILRA PARVG EEF1A2 CHST13 VSIG4 PPL TNFRSF9 SLC7A11 CTSH TRPM2 MS4A7 RASD1 TOX2 APOL6 NEU3 CD52 KCNE3 MALL SUSD1 LY96 ACAD11 HMSD SOCS7 FLT4 TINAGL1 SUSD3 HTRA4 CD14 ARL11 PCDHA4 SPINK13 MCTP1 SLC25A35 SPIRE2 CXCL1 C17orf114 CTTN MMP13 CNR2 PLEK NPBWR1 TNFRSF1B IL33R PDK4 GNA15 IGSF6 SLC28A3 TMEM106A SUCNR1 CLDN7 MMP10 IKZF1 CYP2S1 METTL9 UBASH3B VSTM2L SEL1L3 PTPRO SERPINI1 CLEC17A PRKAG2 CCL20 TREM2 TAGAP TNN ZNRF2 LAT2 HSD17B14 IRX6 DMXL2 TRNP1 CHORDC1 OTULINL EPB41L3 B3GNT7 MTUS1 IL2RG SGPP2 IRF8 ACP5 MOB3B EEPD1 C11orf87 ZNF385A IGFBP2 SPMIP4 BCL11A TMEM140 BDKRB2 PTK2B NOX5 ARAP2 C11orf71 SGK1 SCN3A GNG5B SLC25A19 TNFSF9 PCED1B FAM110B EXPH5 CAVIN2 SPOCK2 FCHO1 GCA STMN2 MOV10L1 CA2 HERC5 LYPD1 NCKAP5 THBD TNFRSF21 ALOX15B ASXL3 MYO1G DOCK2 ARHGAP26 SLC2A12 TNFRSF8 ATP8B4 ALKBH6 PDGFRL ETV1 KIAA1614 SH3RF2 RTP4 HR SYT7 LRRC66 FZD1 TMIGD3 PTPRU STAB1 CD34 APOBR GSC GYPE GDNF ACOT11 NCF2 IL7R DHDH SLC48A1 TENM4 PTPRJ FCHO2 EGR2 P2RY2 NFAM1 CD36 CSF2RA AOX1 RBP7 SLAMF8 CPVL TIPE2 CD101 KYNU SASH3 SPINT2 CXCL2 IL6R CEBPA ZHX1-C8orf76 SLC12A7 FCGR1A ENTPD3 TMEM37 GPR183 VAMP8 KNDC1 COCH CES1 ZNF575 PTN TTLL9 CD84 RNASE6 BATF SLC7A7 LIPA EMC9 CST7 SNX24 MEFV PIR GYPC DLK1 MPZL3 ROR2 MYO7A SCLY KCND1 PPARGC1B DAPP1 ITPR2 CDH6 MTMR7 RNF13 TYROBP UCP2 ADAM33 FZD5 DENND1C TMC6 FCGR2C CAMK2A CARD11 NRG3 PDGFRB GRIN2A FKBP1B NECTIN4 TMCC3 GGT7 TMEM50B IGDCC4 RAB20 CXCL8 ASB9 PDE6G NRROS C1orf53 TMEM163 GJA5 PI3 RAB11FIP3 PLXNC1 CXCL3 LIPC IFI30 CRYBG1 CKMT2 SLC7A2 LGMN MEP1A MX1 GALC RNF130 EEFSEC PAX9 MAP7 HLA-DRB1 LCP1 ADAMTS14 PXYLP1 ANKRD18A MTCH2 GPR157 TMOD1 PARP15 SNX10 MFAP4 LACTB WAS ZFP2 RRAGD FCER1G SLC47A1 COL11A1 ELMOD1 FGD2 CCNA1 MGAT4A OSM XCR1 RAB7B PDE6B ME2 CGB7 PLEKHO2 TRAF3IP3 LPAR6 HNMT MPP1 NFKBIA VAV1 GRM1 SLAMF6 SPI1 MREG SEC14L6 HEY2 HS3ST2 LYL1 ITGAM ARHGDIB C1QTNF2 TLR6 CCDC88B SAMD11 CHMP4C CD83 NBL1 CD163L1 GLT8D2 DNASE2 KMO NCEH1 CD38 ENPP5 CALCR CSF2RB SULT1A1 AZIN2 P2RX4 FDX1 ODAD2 ALDH1A1 BTK CORO1A CACNA1G P2RY1 AOAH TUBB4A KCNK12 SP8 CD300LB LUZP2 USP43 PSTPIP1 TBC1D10C FAM43B IQGAP2 ABHD3 PLCB2 TMEM170B NOTCH2NLC ZFYVE16 SGK3 CAMK2N2 SIGLEC7 STAC3 APLNR CD4 PTPRH DRAM2 SCUBE2 NSG1 FLVCR2 IQCN SLC37A1 CD300E PHACTR1 IL4I1 SCG3 ST6GALNAC1 SH3TC2 LEF1 VIT RUNX3 STXBP2 PMFBP1 NOXA1 TLR8 CD58 SOWAHD INHBB RASL12 PNMA8B HRH2 FOXF1 CRLS1 BRINP1 CD300C GJB2 TNFAIP3 DAPK2 SLC35D2 TDP2 B3GNT5 EGR3 EFHB CR1 F10 AMY2B RGS5 ST8SIA6 LAMA3 CPNE9 TBX5 HOXB7 F11R HIF3A SLC45A1 SLC15A3 TGFB2 CSF1R EPHB3 DHRS9 HPSE AP1AR BCL2L15 KCNA3 IL10 IL12RB1 LIN7A DENND2D LRRC17 CCN5 TM4SF19 RILPL2 THSD7A DHRS4 SERPINF1 CSKMT ITGB4 LDHA ITM2A SAMD5 GRAMD4 FOXN2 BRD2 C19orf38 SLC68A1 FGL2 ADGRE1 GBGT1 SERPINA1 CTSC MCTP2 RASGEF1B PPM1B ADORA3 PADI2 PCDH10 ABHD12 ADA2 SLA DNM1 RBM47 ITGB8 ELOVL7 ACSL5 C1orf162 SLC8A1 CARD9 ZPLD1 ADAMTSL5 CNIH2 MSI1 ITGAD IL17RD MYLK2 IRX1 ADAP2 NCKAP1L HES2 SIRPB1 OAS1 CYSLTR2 BIRC3 ITGB2 GDF3 KIF26B PTPN6 DHRS3 CYP27A1 GAB3 SETDB2 MRO KLKB1 GSDMA NPL PDGFB CYTIP KCNAB2 PRKCB FUCA1 TMEM51 C17orf107 SORL1 CD209 TRIM14 TMPRSS13 NCF1 PLIN2 ADAP1 MBP KCNQ1 MOSMO SERPINB9 KIF5C IRAG2 S100A9 TBC1D3H KRT7 LTA4H SLCO4A1 DOK3 CTSS SCART1 GKAP1 LAMA1 TNFSF15 MMD DRAM1 CLEC7A TMT1B ANKRD1 SIGLEC9 ST8SIA4 MBOAT1 ACKR4 ACSL1 ZCCHC2 VENTX CAPG NINJ1 NFKBIE ADCY8 COL23A1 HS3ST1 HAND2 ADAM8 SLC16A10 KCP C3AR1 CIITA HOXC4 TBXAS1 CASP1 HCLS1 SLC2A9 PANK4 THOC3 CLEC12A LOXL4 PLD3 DENND2A BANF1 RORB SLC38A6 BHLHE41 UNC5A TLL1 SLC24A2 CD244 TMEM132B DNASE2B VGF FPGT IL1RN PRAM1 TSPOAP1 GLA MCRIP2 PAK3 LRRN4CL FAIM2 FCGRT SLC29A3 CDX1 EXOC6 CNDP1 SEMA4A PIM1 PYY STAT5A TMEM138 VWDE SQSTM1 TSPAN12 CXCL16 GNGT2 STAG3 CYRIB MIXL1 PTAFR P2RX1 FMNL1 CPE MCF2 HK3 IL18 FER1L6 ABI3 GJA4 APOC1 MEGF10 PKD2L1 LACC1 KLC3 ADRA2A CYB561A3 GPR35 KLHDC7B CTSD TRIL RASSF5 MX2 TMEM176A ATP2A3 TM6SF1 PIPOX BMX TAFA2 SP140 EPHB2 ARHGAP45 RAET1E ITGAX MXRA8 HFM1 PARP12 PLD1 ADH1C GARIN1B PIK3R5 PTGS2 CDC42SE2 CILP ANKRD65 ETV3L P2RX7 ANOS1 PSAP SLC46A1 SEMA6B SLC26A11 AGAP2 SLC9A9 ENPP3 CCDC8 CD2 CLDN23 SVEP1 ALDH2 RNF208 MPPED2 RNF144B RTN4R GRB2 MITF ITGAL ACP3 BLNK TLR2 CPN2 PTK6 RUNDC3A L3MBTL4 ZNF589 LAPTM5 GBP4 TINCR SNX20 SAMSN1 ARHGAP9 TRAPPC3L LY86 IBSP KCNC3 SMIM11 ARRDC4 PLCG2 CD300LF DCAF4L1 LYN PTPN7 PLEKHF2 TFEC CASP12 NHLRC4 ZNF35 SRGN RIMS3 SGTB ARHGAP25 CORO6 KLHL6 GRN ADGRE2 CSTA ELMO1 RAC2 GASK1A TSPAN8 CTSZ CAMK2N1 VPS28 NUP210 TLR1 CYP39A1 LONRF3 YWHAE SLITRK1 NEIL2 SDS CCR5 AIFM3 ADGRG6 PPARG HAMP PRRT2 ALK CTSL KHDC1 LCE3A ACP7 MYO1F GPR84 LCP2 CCKAR NPIPA7 MACC1 HEPH MYRIP PCDHB2 SEMA3G GAL3ST4 PIK3AP1 GDF5 PPT1 EGLN3 GPR162 M6PR FRMD4B ANKRD24 SLC6A7 C16orf54 PYGM PTGIS ZNF438 LRRC15 SIDT1 IFIH1 CCDC181 ABCG2 NMB TXLNB HSBP1L1 ARRB2 LRRC8C TNFRSF19 ZNF883 PTPRC GPC3 JPH4 TBX4 CREB3L4 CD48 CORO2A ADAM28 ADCYAP1R1 CCDC69 MAP3K1 ARHGAP30 TRAF1 LGALS3 RASSF4 PAPLN ADORA2B SAMHD1 TREML1 ARHGAP15 MERTK GCHFR TXNIP TFEB BST2 GRAPL CTHRC1 SCD CCL2 TMC8 TFRC LRATD1 MARCHF1 CDS1 PIK3CG PRICKLE4 CPM FYB1 CD274 MILR1 ST3GAL6 HGF CEL ST6GALNAC2 IL18BP PRDM16 NCF4 TNFSF14 LHFPL2 BTG2 KBTBD8 MMP25 MNMIP1 SPINT1 LY9 RAB11FIP1 ZNF124 CPAMD8 RAB39A FPR2 PLA2G4C SNCA ACRBP SLIT1 KCNMB1 ARHGAP4 TNFSF13 CD33 MS4A6A MAP3K21 RAP1GAP2 MMP7 CD86 NOD2 TMEM52B C7 DOCK8 FXYD6 HTR1F ATP1B1 FAIM P2RY11 PLA2G7 ANTXR1 RIN3 TEC STMN3 TMEM144 CNIH3 GPR34 NHLRC3 TMEM266 AP1S2 ANGPTL5 TLR5 NAALADL1 FPR3 PTGER4 GLT1D1 SIGLEC1 LPL SIM2 TYMP IFNGR1 DSC2 TEKT2 C1QC IRX5 NKD1 ATP8A1 SAT1 SCIMP CYP51A1 TFPI2 PCDHGC4 SIGLEC8 ATF3 HAVCR2 RAD21L1 GAPT DOK2 TMEM86A ECHDC2 CD302 SIRPB2 CAMP FERMT3 CCL8 ZFP92 NTNG2 SCARB1 MME MMRN1 OLFML2A ST18 DTWD2 GSTM5 MSR1 TMEM176B RASGRP4 BEX1 PLEKHA2 SALL2 VSIR SNED1 KLHL13 CD80 CDK18 UNC13D CLEC4E HGD CEMIP KLHL35 P2RY8 KCNJ5 HHEX SPP1 FMO1 CCDC88A MRC1 RBP1 RFLNA NABP1 PET117 CD68 FGR CARD14 SEPTIN1 STK40 TBC1D3D NLRC4 DAPK1 DMXL1 SLC27A3 FCRLA OVOL1 CACNA2D4 MYMX CLSTN2 CRHBP RASSF2 FTL GBP5 C2CD4A KIAA0930 SPN SMPDL3A PLBD1 KLHDC8A ENPP4 CRYM GPRC5C C3orf62 MS4A4A TASL NRK SULT1C2 TMEM158 CCDC68 MYLIP FKBP15 GIMAP5 KCNK15 GSDMD SOAT1 SLC11A1 PCDHB6 ICAM4 SEMA4D GSAP FNDC1 CXCR2 NRG1 POU2F3 CD180 RIPOR3 CYP1B1 TXK CSTB ZNF470-DT C5AR2 BMP6 ZMYND15 FGD4 TAMALIN SLC25A10 IL10RA RASSF3 ANGPTL1 TMEM150B COXFA4L3 IL16 BIN2 NFKBID MXD1 SLCO2B1 GABRR1 NEDD9 CELSR2 RCAN2 CMKLR2 OLFML1 SULT1B1 MNDA RAB42 NPFF APOD LDLRAD4 ALDH1A2 RNF157 ADAM21 CHD5 GCH1 ADGRL3 DTNB DNAJC5B SNTG1 RIPOR2 KIAA0040 ALDH3A2 SHISA3 FGFR2 RHOF ARHGDIG CCRL2 IFNE HOXA13 TNFSF8 SLC45A4 ART4 BMP2K HCK RASGRF2 GCOM1 DOCK4 SFMBT2 JAML HRAS PUS10 NRCAM ADPRH GPR132 ATP13A3 OTUD1 EFEMP1 TRIM9 C4A SLC9C1 ABCA1 SELENOP SYNDIG1 CCR1 SLAMF7 ACOT13 MATK CD22 STX11 ASRGL1 MKNK1 WDFY4 DNAJC6 CYTH4 PTP4A1 PNKD CD53 SYNGR2 OGFRL1 CHADL LITAF GCLC DPEP2 ME1 RARRES1 EVI2B CSF3R SLC7A14 CYS1 SCARF2 BCL2A1 ST14 GPX1 GPRASP1 HINT3 SLC16A6 IDH1 IL18R1 SEMA3D MDGA1 NLGN4X BLTP3A H2BC10 CD74 GPHRB DACH1 DEF6 TFCP2L1
Column: 13075_2026_3849_MOESM3_ESM.xlsx-M1_vs_No_Macro_UNSTIM-M1_vs_No_Macro_UNSTIM

Genes (1384): LY9 ANKRD65 TM6SF1 SYT16 NKD1 ZNF593 C8orf89 IRF8 TNFAIP2 CD14 PPIF UCP2 SASH3 PTPN22 SCIN HCST ARHGAP26 COL14A1 PLEKHA4 LYPD1 OVOL1 SERPINF1 P2RX4 ZNF267 ADAMTS14 CD226 PTGER4 KMO FLT4 ZNF385A ART4 CD300LB NR4A3 SCD TFEB CCL8 BICDL2 AMN1 BCL11A MYOCD SLC25A40 BMP2K VEGFA HS3ST1 THBS1 ACP3 LRRTM2 ZNF714 MFSD2B LTBP1 TNFAIP8 CPM ICAM4 CYRIA ATF7IP2 PACC1 RASSF4 PTGER3 ISLR2 ADA2 MMP13 TXNIP ADAMTSL5 CTF1 DHRS9 DCSTAMP CDC42BPG AZIN2 HGF S100A9 SLC40A1 KRT3 PHF21B IL1RN GRN TMC6 GALM ANKRD63 CCDC160 TNFRSF8 ADCY8 FCGRT C1QL1 NRCAM ZCWPW1 FGD6 MAPK13 CNTNAP3C HS6ST3 RASSF5 ANGPT2 SLC43A2 MKNK1 GRAMD4 TIMP3 SIRPB2 COL7A1 PUDP SLC29A3 SHROOM1 PLEKHO2 SOD3 BIN2 ALDH2 SEC14L2 ALDH1A2 DNM1 AOC2 CORO2B GAPT OXCT2 SLC13A3 TMEM158 CYP2S1 DNASE2 EFCAB8 ELMOD1 CST2 PDE3B UCN2 SYT12 SULT1A1 LMX1B CA2 ARL6IP1 ZCCHC2 ACER3 TNFSF10 SIGLEC7 GLA GOLGA6L10 CLEC2B COL16A1 MS4A6A IRF5 RGS7BP COL4A5 NFAM1 ZNF208 CARD9 ITGAM PKD2L1 C3orf18 ATP9B LHX6 TGFB2 SYCE1L HCN2 TNFSF13 SULT1B1 FAM43B TTYH2 HSBP1L1 SNX10 PCDHA13 ARHGAP25 TLR1 ADAM33 BTG2 CRYBG1 RENBP TRPV3 FAT4 KCNN1 NR1H3 CCDC8 MCRIP2 MARCO CHST6 STRA6 REP15 RUNX3 BEAN1 TREM2 SLC16A6 GALNT14 TYMP F11R PKDCC EGR3 PRRG4 UBASH3B MAP3K8 PLA2G4C IFNE TMEM144 PLEKHN1 NALCN HEPH MAP3K1 DUOX1 BAIAP2L2 DNAAF1 SLC25A19 ACOT11 NPNT FYB1 BMP2 LFNG L1CAM VSIG10L CSTB EEF2K SLC37A1 TMC8 CD53 RAB7B LRRN4CL TMEM37 IL18R1 FGF18 SCX PLEK MSR1 SIGLEC16 NLRP12 DTX3 CLN3 SALL1 CARD11 SELPLG RAB11FIP1 SPATA12 NTN1 PLEKHB2 PLEKHA2 HAVCR2 H2AC18 IL15 MOV10L1 MFSD1 MGAT4A ABCC3 IL2RG PLA2G7 SLFN12L NLRP3 GPR153 CD52 TBX5 DENND1B DRAM2 PRG4 IGSF6 ALG6 TPRG1 ALDH1A1 SH3BP1 INSYN2A LBHD1 RHOF CEBPA SMOC1 ZNF135 CD244 DOK3 FGD3 MYOZ1 CLEC12A OPN3 EPHB2 COL10A1 GCLC HSPB7 DRAM1 H4C15 PPARGC1B NRROS IL1B IKZF1 MX1 SLC46A1 GNPTAB C9orf72 NCKAP1L UNC13D KHDC1 ZNF665 TMEM236 TLL1 FZD8 PPARG DOK2 TRIM29 RCBTB2 METTL27 ARC SLC9A9 FLVCR2 EFHD1 PPM1L IL11RA MARCHF3 CCR1 C16orf54 HCLS1 TFRC PRCD SIX3 FUCA1 IQGAP2 RASL12 LRRC15 RGS11 ENOX1 TMPRSS13 GAL3ST4 NCF2 SHTN1 KIAA0040 RIPOR3 ABCC11 TMEM86A FKBP15 CILP CUTA BHLHE41 SPARCL1 SELENOP FBXW10 FNDC1 HYDIN LRRC70 MEIS3 SUCNR1 BMX DAGLA ACP5 ZNF491 NLRC4 C5orf47 SALL4 PTPRN GJA4 PRKAR2B CSF2RB SECTM1 PRKX SEPTIN3 FIG4 ITGAL EGFLAM FCN1 SLC44A5 SPN TLR6 HDAC10 H2BC12L CTSZ GPR82 TRAF1 PLCB2 CSF2RA RNASET2 EML4 GLI1 SERPINE2 DPYD GPR155 NEU3 PDGFRA ZDHHC2 IL2RA TASL MT2A ACSL5 TLR7 TNFSF14 GRIN3A PTPRH ID2 NABP1 STMN3 DUSP15 SLC11A2 CD33 REEP1 TWIST2 MREG SPI1 CREG1 MMP25 AOAH PNPLA3 CLSTN2 TEC PPFIA4 PLD3 PLBD1 FXYD6 HRH2 CPVL TRAPPC3L TRIM36 TBXAS1 DENND2A CILP2 MEDAG MR1 GPR65 FGD4 DLL4 MIOX BATF ADAM28 MBD4 PTPN6 MOSMO B3GNT5 TMED5 OLFM1 CYSLTR1 MILR1 CLEC4M TMEM138 RGMA PARP9 FAM78A ERVMER34-1 C4orf33 MTUS1 AFF3 APOE GNA15 SLC7A14 ATP8B4 ASPN GJB2 NPW CDS1 TLCD1 TMCC3 FZD5 CCSER1 GDF3 AKR1C1 ST8SIA4 TMIGD3 PIP5KL1 SMIM32 SPINT1 HSD17B1 KIAA1614 PRRX2 FAM186B EEF1A2 PHACTR1 MS4A7 COG5 OTULINL TNFRSF21 DNAAF8 SELL GM2A FPR3 HS3ST2 SIGLEC14 CALML6 ZNF117 UGCG PTPRU TCF7 C3AR1 ZNHIT2 SIM2 FBLN2 IPMK IDH1 IL7R MACC1 PYROXD2 MAFB ADORA1 FCGR2C ARMC12 CDC42EP2 SYK KCNQ1 PARVG SAT1 SULT1E1 ABI3 ENTPD1 PEX5 LGALS9 LY86 CCDC69 UNC5B PLA1A UCHL3 TINAGL1 LRRC17 PIWIL4 RCSD1 BLTP3A CLIC2 RAB20 TESC PRDM16 FIBCD1 LDHB CFAP54 EXOC6 ARHGAP28 PDE10A CYTIP RASGRP4 SLC22A5 LHFPL2 MAP3K21 IL18BP PIK3R5 NBPF19 TMEM269 CYTH4 PAMR1 FOXN2 TRIM14 CORO1A CD209 SP140 BDKRB1 M6PR VPS13A GRIP2 PLIN2 L3MBTL4 GGN NPIPB6 TRPM2 ICAM1 SAMHD1 DHDH PIK3R6 GPX1 LRRK2 SLC51A GMIP CHI3L2 ZDHHC11 NUP160 ADAP2 DMGDH SMIM8 CARD16 CYGB C1QC ST3GAL5 LIPA ZNF185 GNGT2 ZNF730 NCF4 JAKMIP2 FERMT3 INHBB TMT1B HTRA4 MYO16 TCIM NECTIN4 RASGEF1B GPR34 ABHD12 SLFN13 CYBB RGCC P2RY11 OR2L13 TNFRSF9 GPR137B MATK PITX1 PYGL MAK ATP13A3 PDE6G LEF1 DPEP2 LRRC46 DMXL2 KLHL35 MITF ST18 NINJ1 GPRIN3 FCHO1 INSYN2B IL33R H2AC15 LACC1 IL4I1 MRC1 ADGRE2 CD58 PEAK3 LRRN3 RAP1GAP2 LCE2A MYO1F CDK18 HCK PABPC1L STMN2 ST6GAL1 CD74 NMB LDHD SLC6A12 ARRB2 RTN4R CD300LF RAB33A PIM1 TGFBR3L SLC28A3 MXRA5 PCDH17 RNF144B MIF4GD ARL11 GALNT6 RARRES2 PCDHGA5 DENND1C KCTD12 ADAMTSL2 ZNF124 CLEC5A SLAMF7 ITGB2 C1orf162 SYNGR2 H4C11 VAV1 GSTT2B OTX1 ABCA5 NFKBIA RHBDF2 SPEG STXBP2 TLR5 LPL FNIP2 ISLR FBXO6 SLC7A2 GLT8D2 ASAH2 LTA4H MEGF10 IRAG2 STAC2 MMP14 MCTP1 SEMA6B IFIH1 CD28 ANOS1 CCDC74B ADGRE1 CLMN SLC37A2 GNPDA1 CNGA3 CD84 AQP9 RNASE6 CARD14 ITGB7 PI3 PIK3AP1 RGS5 CCL26 KIF19 SGK1 B3GALT2 WASHC4 CHRD PRKCB AURKC NHLRC3 KCNJ1 HHIP MYRIP CD274 ZNRF2 CTSS SDCBP LITAF ITGAX SGCG SYNDIG1 TMEM163 LRRC66 PTBP3 MYO7A ZDHHC21 KCNE3 ARHGAP30 ELAVL4 RNF130 L2HGDH TMEM266 SGCA JPH4 RAB39A EAF2 PRKCQ THSD7A PALM ASB5 IL6R C19orf38 S100B OLFML1 EVI2A TFEC PLD1 SIGLEC10 IL6ST IL18 DAPP1 SLC14A1 ADRB2 PCED1B CSF1R SNCA CTSC CFAP119 C3 STAB1 DNAJC5B SOWAHD CYB5R4 FCHO2 DOCK2 EFEMP1 GSTM2 BLNK GRK3 GPR160 CAPG FCGR3B TNKS MMP7 HEYL SDSL INMT THEMIS2 CD86 PPT1 TMEM123 CCR5 CD300A ST6GALNAC3 DACH1 CCL7 CSRNP3 P2RY8 HHEX RNF13 LRRN2 CLEC17A KCNJ14 TIPE2 PARP12 SCG2 CHRNE TBC1D10C SLAMF6 PDK4 CYP27B1 SORL1 LY96 MRPL2 EDN1 H4C5 GBP2 SLC15A3 ARHGEF25 IBSP CXCL5 TMEM140 CYRIB PTGIS STX1A ITGA9 GPR132 ZNF575 ZNF365 ST8SIA6 SOX6 TCN2 SEMA3D C1S MFAP4 ANKRD35 KBTBD8 NPC2 MAP7 ATP6V1B2 SLAMF8 CD101 GGA2 KCP AGAP2 KCNAB2 CD83 HSD17B14 CXCL16 KCNK1 MMD WDFY4 CNR2 ST3GAL6 IL10RA MERTK DCP2 VSTM5 LYN CLEC4E KLHL6 TMEM240 DCUN1D1 C5AR2 SOX9 DOCK11 CLSTN3 PDE6B SLITRK5 TYROBP GALC NOD2 ATP6V0D2 TNFSF13B EPB41 PTK2B PLXNC1 IL12A DPT CDC42SE2 ST8SIA5 HIVEP3 B3GNT7 MYOM2 LMBRD2 GATM COMP VIP LACTB FER1L6 OSM LDLRAD4 ESR2 ABCA6 LRRC25 EGLN3 CPE MNDA MMP12 TMEM63C FGR CD38 CD180 IFNGR1 NXF3 MESP2 CIART PSAP CNTNAP3 RAB42 NUDT8 SAMD12 PLEKHA6 APOC1 SCN11A STAC3 BDKRB2 C3orf62 IL10 ST6GALNAC1 EEPD1 ATP1B1 RASSF2 RNF32 GPR68 CHRM3 VWA5A CFAP91 BEGAIN SEMA4A GGNBP2 ATG4C FGL2 ARHGAP45 SLC39A11 GIMAP2 CPA4 DYNLT5 ACP2 CAMK2N2 CD36 ARHGDIB GPAT3 RBP7 TBX15 CXCR4 SIGLEC1 NSG2 SQSTM1 RCAN2 SLC8A1 ITPR2 SLC38A6 TNFSF8 MBP KCNC3 DENND6B TMEM121B PTPRO S100A8 KCNJ5 KYNU BTK TMEM176B ZNF518A CTHRC1 CCDC88B SRPK3 FCGR1A CD80 GJA5 EGR2 SIGLEC11 LRRC73 PIR DLEU7 TLR8 DENND11 RASD1 AP1S2 FGFR2 DNASE2B MPP1 GAB3 ARHGAP4 KCNA3 PCOLCE TMT1A TMEM52B GSC RRAGD IRX5 ANGPTL8 MCOLN2 ADAM8 NMRAL1 CTSH SGPP2 P2RY1 PADI2 ZFYVE26 TMEM170B LRATD1 SLC16A10 SCIMP SFMBT2 GREM2 SULT1C2 BST2 RCAN3 PSTPIP1 TIAM1 VAV3 PKP3 GNRH1 FTL NEO1 CD48 CASS4 GPR157 ENTPD3 MMRN1 MARCHF1 CLEC7A CD163 CACNA1H NCF1 CD300E GDF10 CHRNA5 KLRG1 KCNMB1 CEBPE AEBP1 HERC5 CD300C NCEH1 NXPE2 GPR183 TDP2 FFAR4 TLR4 KCNK13 EVI2B SLC45A1 ADRA2B MGP TNFSF15 HRK SUSD1 ENKUR TMEM150B HLA-F BMP6 GBP5 MBOAT1 IGSF9B MEP1A MDGA1 TENM4 CTSD ZNF438 TM4SF19 GRIK2 DOP1B NPAS3 BACC1 FBLN1 KCNJ8 CTSL ZFP92 CXCL1 DOCK4 PCDH10 ASRGL1 ARAP2 ABCG1 SLC6A6 MXRA8 LURAP1 ATF3 OCSTAMP CAVIN2 MRO LOXL4 SYT7 CASP1 PRTG TSHZ2 GIMAP1 CXCL3 PEG10 TMEM119 ITGB4 PAPLN PRAM1 ENPP1 DENND2D CCL2 CD4 FCER1G ATP8A1 SLC7A8 IFNLR1 CCNA1 IFI30 FGD2 AP1B1 PRKAG2 CRIM1 PLB1 SLC2A5 GOLGA7B ITGA11 DMXL1 TGFB3 RAD51AP1 VGLL3 OGFRL1 MX2 LGMN CEMIP RASAL3 ABTB2 PREX2 HEY1 TFPI SNAI3 PDE4B C5orf46 DAPK1 ZFYVE16 EFCAB10 MAGIX IRF6 DHRS3 TNFRSF11A TAGAP PDGFRB SIGLEC9 LRRC8C CRTAM SOAT1 ASAH1 ADPRH THBS2 OR1Q1 SHISAL1 MOB3B ADAMDEC1 ODAD4 CIITA COLGALT2 RAC2 ABCA9 H2BC13 UNC13A FAIM2 MMP9 DSC2 EYA2 FABP3 HVCN1 EPB41L3 GASK1B EBF3 THBD HK3 COXFA4L3 RNF128 SELE GRIN2A P2RY6 CD302 LCOR SPINT2 ZC3H12C AOC3 CCDC7 IL12RB1 CNKSR2 GLT1D1 OAS1 MYO1G DEF6 SLC8B1 CD68 GSDMA SLC7A7 SPATA13 SLCO2B1 SCARB1 RASA3 ISYNA1 GFPT2 CYSLTR2 CSF3R C5AR1 CLDN16 LMTK1 HAAO PAPPA2 ARHGAP15 ITGA4 CCRL2 CH25H ACSL1 RFX8 DDX60L NRG2 GSAP RDH5 ZBTB16 TRABD2B SPMIP4 SLC11A1 LCP2 NUP210 CACNA1B MYOM3 CRLF1 ADORA3 TMEM273 PRR7 RAP2A SIDT1 NPIPB8 RORB UNC93B1 HERC6 MSI1 KIAA0930 NPL RASAL1 SRGN NPIPB15 SSC5D NFATC4 GPD2 SLC48A1 LRRC8B DLX3 HNMT TENT5B LONRF3 MARF1 OLFML2A TNIK TMEM178A LAMA2 NRG3 GLUL MEFV BCL2A1 TMEM86B CCDC88A LCP1 TRIM7 SLC46A2 CIROZ PCDH7 GMFG WNT7B PNKD GATA3 ROR2 ARHGAP9 RIMS3 CTSB LY75 SLC39A8 GBGT1 NBL1 SLC68A1 SAMSN1 SNX20 AIFM3 RAP1GAP SIK1 LPAR6 ANKH MMP10 SQOR PYCARD PLCG2 IL17RB HPX ADORA2B PDGFB STX1B FDX1 GPNMB RTL3 SPP1 NTM CR1 CORO2A SDS RNF157 GCHFR VENTX PTPRC MS4A4A SGK3 ITGB8 AARD DOCK8 PTPRJ TET1 VSTM2L TMEM38B PILRA ST14 SLC26A11 CDC50B CLDN23 VSIG4 STX11 LAT2 ABHD3 DLX4 ZMYND15 TFCP2L1 SEMA4D NSG1 LGALS3 HEXB CXCL8 IQUB PTAFR LAPTM5 BSN REL ANAPC10 FAM184B SH2D4B TNFRSF1B SETDB2 SIX5 LCT ARNT2 CD22 BRINP1 APOBR LRRC23 ANKAR ADRA1B SLC2A9 EMILIN2 CXCL11 P2RX7 TNIP3 NDRG2 LRRN1 FCRLA FGFR4 NRK CAMK2N1 ALDH3A2 TMEM92 PCSK6 RAB8B ADGRG6 FMNL1 RBM47 ME2 CMPK2 AMPD3 PIPOX PRSS36 GBP4 EIF4E3 ZC3H12D SNED1 EYA4 SPIRE2 ZNF681 ATP6V1A FAM20A HAMP TMEM132B ANO1 FOLR2 PTPN7 ABCB4 SHBG CHST13 EOMES PHYHD1 GJA3 VAMP8 TMEM14C SERPINA1 TRAF3IP3 ATP2A3 CGB7 GK ICAM5 TLR2 ACSM3 TREML1 SLC49A4 GCH1 SLA CXCL2 TPMT EEIG1 SCRG1 GIMAP6 PIK3CG CD37 CYP27A1 ADAP1 FN1 ACOT13 WAS HPSE GPR84 ANKRD44 XDH PEX5L
Column: 13075_2026_3849_MOESM3_ESM.xlsx-M1_vs_No_Macro_SF-M1_vs_No_Macro_SF

Genes (1043): SLC25A32 AKR1C3 TIMP3 SYT14 SALL1 SNED1 DACT3 SPIN2A EYA1 SPATA4 CABP4 TAGLN3 SNX9 LMO3 SSTR2 CCDC181 F2RL3 ZNF483 TRIM7 DUSP15 APLNR EXOC3L2 PLEKHM1 TNFRSF11A BMP2 ALK NKD1 SLC28A3 STON2 CKB GREM2 PTGES3L ICOSLG FIGN ZNF750 MGST2 PPARGC1A SLC5A3 FAXC MFRP BMPR1B B3GALT2 ENTPD3 TNFRSF9 SLITRK4 OLFML2A RASEF GRIN2A SPTA1 ACKR4 IL6 ETV1 MEST CTH PDF ABCC9 ADAP2 YARS1 TNFSF15 GPT2 CA13 ZNF704 ADORA1 IARS1 ANKRD24 GRM1 XG LLGL2 CPXM1 WNT9A CFAP96 PIGR JDP2 ANGPT1 PDK1 EPHA3 N4BP2L1 NR5A2 GAPDH PDGFB RASSF9 ATF5 CD1C ADAMTS12 ACADL ITGA3 ISM1 PRSS53 PIANP NKX3-2 IL20RB SLC1A4 GNA14 PPP1R3G HERPUD1 MACC1 CARD9 MARS1 GPR68 GUCY1B1 GLI1 IL1RN GOT1 CEACAM1 IRX6 EPHA7 VEGFA CTTNBP2 GNRH1 PGR NOS2 CD48 SLC2A12 ZC3H12B CD2 LYPD1 PBX4 BEGAIN DPEP1 FLT1 MCTP2 NKAIN2 GPR83 CLSTN3 PLCH2 GIP EOMES SDCBP2 KCNK15 MAB21L3 DDIT4 SALL2 KCNA6 VWA1 SPINT2 SLC14A1 ST6GALNAC6 PPP1R13L FER1L6 OIT3 SYCE1L HAPLN1 SYBU LRRN1 GTPBP2 LPAR4 IGLON5 PLXNA4 ADCY8 CAMK2N1 CMKLR2 CILP2 CNKSR1 CACNA1G GULP1 CA9 BICC1 CHST15 ELAVL4 FAM86B2 ABCB4 CCDC8 AREG CCL28 BEX2 IL26 COLEC12 TMEM200C NOTUM SHMT2 DMP1 KYAT1 MCF2L MS4A7 ZFP36L1 OSR2 JAM2 SLC22A15 SLC38A4 RHBDF2 PRICKLE1 LRRC17 ADD2 SMCR8 IL23A TENT5C GDF6 ASPN KCNJ8 LYPD3 ADAMTSL2 PDCD1LG2 GEM TMEM232 TAGLN TMEM170B NLRC3 ITGA9 STARD4 HES4 ADAMTS17 RDH8 TEX9 SLC44A1 MKX PNPLA3 ZNF454 CADM3 PDK4 SPTLC3 PBX1 ANKRD1 FLRT2 GFAP CENPP LRATD2 FBXO32 SSTR1 C1orf53 KCNE4 MAB21L2 NRG1 BCAN HAS2 TMEM176B SLC9C1 FGF13 ITPRIPL1 EPGN ASPA CYBRD1 WDR54 VPS28 EREG TMEM97 COL8A1 CEMIP2 PROSER2 SERPINA9 PSME1 TGFB2 RELN TFF3 HDHD5 PTER CDH4 CLSTN2 KCNN3 JADE2 TPD52L1 INSYN2B WFDC1 MDFIC VASH2 CBR3 PIP5KL1 HSD17B7 GALNT5 DES PPFIA2 SELENOW ETS2 HTR1B CLIC5 NLGN4X HUNK KRT16 CHRD P2RY8 RGMA SLC2A1 REM1 TSHZ2 CUX2 TLL1 MTHFD1L SHISAL1 ANKRD35 ETS1 CHRNA1 AFP CHAC1 GIPC2 STAC2 CCKAR HOXD9 FDPS CHRM2 PTCHD1 HSPB7 ANKH ATP1A2 SULF2 ST8SIA6 SYN2 ST8SIA5 CCNA1 SPAG4 STON1 IDI1 DNAJC5B MMP13 SLC38A1 MVK POU2F3 KIF19 ACTA2 PABPC4L WNK4 NECAB2 CLTCL1 NAP1L3 PLVAP COL17A1 C2orf72 MGARP PLSCR4 PI3 CLEC2B JAG1 NRCAM SLC16A9 DRC10 TUFT1 ENPP1 NRG2 VGF ITGAL PTGES CYP1B1 STEAP4 KCNN1 CNN1 ANK2 FADS1 TNFAIP3 RAB3C PTGIS PFKFB1 FABP3 DLGAP3 LYVE1 HOXD1 TRIM55 PDE11A ALOXE3 KRT17 LRRN4CL TRIM36 UCP3 TMEM178B DHRS3 MYBPH CSTA IFT80 KCNMB1 EXPH5 AS3MT KCNJ5 SLC7A2 FADS2 ADRA1D SPX HOMER2 NIBAN1 GRIP2 RND1 PLAT PLPP4 ISLR2 MYCN ALOX15B HMGCS1 SIGLEC8 GKAP1 ODC1 SYT12 BRINP1 GRIK2 SLC40A1 DSC2 TENM2 RGS2 CALCR CAPN11 ATP2B2 ASXL3 EGLN3 FTCDNL1 ANO1 HS3ST2 PAPPA2 WWC1 COL4A6 C11orf87 STC2 DNAH12 TXNIP NTN1 CDCP1 LRRC38 SUSD2 HECW2 OCSTAMP SLC39A1 LRFN5 C1QL1 TMEM117 IFITM1 ROR2 TMEM86B MYEOV PPL DBP ABCA13 JAML TSPAN10 AMTN CCNO BEX1 ARHGAP4 EYA2 ITGAM PKP2 LDLR HK3 HSPA5 SDCCAG8 C17orf107 FAM151A FOS FGFR2 ALPL DUOX2 SULT1C4 KRT3 INSIG1 ANKRD30B GPR146 RTL9 NKG7 SFMBT2 ADRA2A KRT19 SPOCK2 RARRES1 ENO2 SIGLEC15 CACNB2 KLHL13 ZFHX4 PADI2 RAMP3 PRG4 MARCHF4 SQLE KLHDC7B DHRS2 GARS1 SMIM32 H4C15 VSTM5 PLEK SVEP1 SUSD3 WNT7B TWIST1 GASK1A ZNF492 RAMP1 TUBB4A IL33R RASL12 SYT6 POTEE TNFSF14 NOTCH2NLR KLK6 SIM1 EPHX1 USP51 NLGN4Y ASB9 KAZALD1 KCNT2 PHGDH CD34 INMT USP53 GNGT2 COL14A1 TENM4 PTHLH LPL GPRASP1 RIPOR2 RORB RHBDL3 CA2 MDGA1 ABCB1 NDRG2 CNIH3 ANKRD37 ERBB4 CCDC102B FLACC1 TUBE1 NR4A2 HEY2 ANKRD65 RAB27B C5AR2 GJA3 ADM2 BIRC3 FMO3 TMEM235 ARHGEF2 CCBE1 FGF10 CCDC80 PHOSPHO1 ITGA8 SLC8A3 FDFT1 LRRK2 ZFP37 ADRA2B RAB39B CETP BCAM MYCBPAP SPINK13 MYH15 KIF26A IL11RA RIMS3 GIPC3 SMC1B RAB30 STBD1 MEGF10 SAMD11 FOXQ1 KCND2 VSIG4 PCDH19 SMAD9 TUBB2B RGCC PGK1 PIK3IP1 RUNDC3B PMCH C16orf95 FAM20A RCAN2 SREBF2 ACOT4 LILRB1 PRXL2B COL13A1 MEOX2 MYRIP WARS1 SDF2L1 DDIT3 NR3C2 KIT ACTG2 SDR42E1 SLC7A1 ATG9B AK4 IL2RB C5orf46 QPRT AARS1 ZNF208 PTX3 SIGLEC11 TNFRSF11B RNF128 ZYX COL10A1 JPH4 TESC GALNT8 RCSD1 PCSK9 ITPKA KANK4 CDK11A FRMD5 PPEF1 PRRT2 CDH6 UBE2QL1 FAM167A WNT16 PALD1 SGCG KCNG1 PLEKHA4 IL19 ACAD11 CAND2 SUPT20HL1 PCSK1 TRPA1 MOSMO SYPL2 ITGB7 ELMOD1 TCEA1 NPPC SCX TNNT1 EFNA3 HLA-F RAP1GAP SLC6A9 RNASE10 THRB TNFSF9 FRMPD3 AMIGO2 TM4SF18 RANBP3L REEP6 TM7SF2 TRIB3 ULBP1 BHLHE41 PNP EML5 PTPRH KCTD12 TSPAN13 ATF4 ADAMTS16 CRHBP CBS PRSS35 NOVA1 NIPAL4 S1PR3 ADGRB2 ALOX5AP SFRP2 DGAT2 ODAD2 BACH2 SHISA3 NUAK2 TM4SF19 MTHFD2 PMAIP1 GALM ADCY1 RCOR2 PCK2 SP6 DNM1 ERFE IL17RB CAP2 CXCL11 ADGRD1 APOL6 PRDM6 CPM CLEC1A RGS17 CX3CL1 PSPH CCDC68 FOXL2NB G0S2 ARHGDIG CHST1 OSGIN2 MMAB KY OSBPL6 KRT7 PPM1N APOL4 BEAN1 ATP13A4 ARNT2 KCNQ5 ANGPTL5 MGAM CD28 SYNGR3 KLF5 SLCO2A1 CRYBB2 KLHDC8A NPIPA3 NRARP TMEM35A TMEM132B FSTL3 ENDOU LUM LYNX1 FAT3 DSCAM SLC6A6 CEBPG IL4I1 PSAT1 PRRX2 RGN HGF SCRG1 GUCY1A1 RNF32 SC5D SARS1 MRPS6 JPH2 RFTN2 GPM6B SLC12A8 CDC50B FMO1 AKR1C1 PCDH18 LRRC49 FBXW10 METRNL COL9A2 CABYR AOC2 GJC2 BNIP3 CHRNA9 GPRC5C KCNA3 P4HA1 EBP RCAN1 ASNS IGFN1 GPR150 TMEM88 GREM1 ART4 CST1 NXPH4 PLAC8L1 OLFML2B LIPG DPP4 IL1R1 NDRG4 PDGFA ZNF385D EGR1 CUTA ACSM1 SULT4A1 PPFIA4 TENT5B TOX GAP43 PRND SLC1A5 PDGFRA NUP160 SCIMP RAB33A FOXP2 SLC3A2 CRLF2 TMEM220 SLC16A3 LRRC4B PTGIR PCDH17 TINCR NRSN1 CAMP GOLGA7B ACSM2A FAM181B MMP12 AICDA PTPN7 FAM133A COL3A1 FOXS1 CTHRC1 FBXL5 CLEC5A TSLP EGLN1 TUNAR LAMA1 ACTN3 CSRNP3 PAX9 ARL9 CCDC190 BAIAP2L1 TMEM119 MEFV ITIH4 SESN3 OLAH CCDC13 EVI2A APLN SERPINE1 PLEKHH2 RIBC2 TRIML2 DHCR7 CABP1 LEF1 TRIL INSYN2A EFCAB10 SEMA3E PTGER2 HCST CEMIP C6orf132 PHRF1 FBP1 FOXD1 TTYH2 PRC1 TESMIN SOX5 TNFRSF4 BATF2 FGF7 PER3 ZNF367 ARRDC4 FCGR3B ALX1 PDGFRL DEUP1 GAS1 CXCL5 MOCOS MBP ESM1 LRRC36 GSTT2 ANTXR1 ALDH1A1 ADAMTS4 OLFM2 PDGFRB ACAT2 PPP1R3C RNF157 EDNRB P3H2 INHBE CASTOR2 DAPK2 EBF3 C4B TLR8 ENTREP1 SHC3 CORO1A NLRP3 TMEM156 PON3 NMB ERG28 CCL7 GAS7 WDR17 RNF122 INHBA KRT14 SULT1B1 IZUMO4 TMEM121B TMT1A CBX7 LURAP1L GPR63 ERMARD SLC51A DPT TINAGL1 VEGFD HMGCR OPLAH NEBL PROC DLX3 GPR82 PKP1 TMEM92 MTCH2 RDH5 IL1B EGR3 FAM76A IFITM10 CHDH GCNT3 HR CAMK1G CD27 FBLL1 PDE5A LIMS2 ITGA2 RARRES2 COL24A1 SYTL5 SCD SELE BCL11A DIO2 TMEFF2 REEP1 NOG ECI1 FLT4 ESYT3 PLA2R1 GABRP CFAP45 XAF1 CD300LB SGIP1 NPTX1 DENND11 GPNMB DGKD LCN1 ABCA9 PAK3 KIF21B ADAD2 EIF4EBP1 SYTL3 STPG4 MATK DNER OLFML1 SORBS2 CRMP1 VNN1 TCF7 FUT1 PLA2G4A A2M FAM110D IL3RA MVD RASD2 SMAD6 KCNA1 GUCY1A2 ACRBP ARHGAP44 RDH10 ERICH2 MEI1 BMPER TCEAL7 TPH1 DLX4 CD300C TMC8 RAC2 OMD MAMDC4 LONP1 CYP7B1 ENO1 SELENOP MASP1 TSPAN2 PTGER3 ELFN2 AKR1B10 HHIP MYOCOS CLEC18C POU5F2 SRRM3 FOXF2 CARD14 RADX GLDC RRAD VIT ADGRG6 PCSK1N CD200 NLRP12 COXFA4L2 ALPK2 MAF VLDLR SLC7A5 BMF SPP1 H3C6 PYY SUPT3H CXCL2 GPR35 CCL22 OR1Q1 TREM1 HSH2D FCRLB ISG20 PLIN2 HMOX1 CDON JADE1 AKR1B15 TRIM29 PTPRZ1 MSMO1 HAX1 PODXL2 VN1R1 PDE1A PODXL BANK1 ANKRD7 DHCR24 LAMC2 CHRM3
Column: 13075_2026_3849_MOESM3_ESM.xlsx-M1_SF_vs_UNSTIM-M1_SF_vs_UNSTIM

Paper: PMC13543596 (part 1 of 3)
